Paper: PMC11937471 (part 2 of 3)
Source: Rummagene, which extracts columns of genes from supplementary tables. Genes are given as human symbols even where the study used another organism, and not in the table's order.

Column: 41467_2025_57503_MOESM4_ESM.xlsx-Supp_Data_10-Supplementary_Data_10_Chromatin_accessibility_and_RNA-seq_data_related_to_members_of_the_AP-1_complex_during_aging; 41467_2025_57503_MOESM4_ESM.xlsx-Supp_Data_10-Unnamed_1; 41467_2025_57503_MOESM4_ESM.xlsx-Supp_Data_11-Supplementary_Data_11_AP-1_members_in_RNA-seq_data_of_87y_vs_87y_FOXM1-dNdKEN_mitotic_HDF; 41467_2025_57503_MOESM4_ESM.xlsx-Supp_Data_11-Unnamed_1; 41467_2025_57503_MOESM4_ESM.xlsx-Supp_Data_12-Supplementary_Data_12_AP-1_members_in_RNA-seq_data_of_10y_vs_10y_siFoxM1-depleted_mitotic_HDF; and 1 more
Genes (25): BATF3 ATF5 MAFG ATF4 JUND MAFF BATF FOSL1 JUNB JDP2 MAFK NRL ATF3 MAFA MAF ATF6B ATF6 FOSL2 JUN MAFB ATF7 FOS ATF2 FOSB BATF2

Column: 41467_2025_57503_MOESM6_ESM.xlsx-Fig1f-Source_Data_Figure_1f; 41467_2025_57503_MOESM6_ESM.xlsx-Fig1g-Source_Data_Figure_1g; 41467_2025_57503_MOESM6_ESM.xlsx-SuppFig1i-Source_Data_Supp_Figure_1i
Genes (1359): TAGLN PAFAH1B3 PPME1 KNSTRN EVA1C TNFRSF10A CELSR1 TMTC1 SRGN KLHL13 TOR1A GRK2 ARRDC4 PSRC1 HOXA13 PTPRQ RPS2 PHB2 CDCA8 PRR7 SAP30 STAT5B CCDC85C ZNF395 PPFIBP2 DLGAP5 SMAGP DNM2 THY1 ARHGAP20 CHTF8 LAMA5 PLEKHM2 EFEMP1 SORBS1 PARPBP MARK4 ZDHHC2 ALDH1A1 YWHAH IGF2BP3 WRNIP1 CPM C3 NGEF DBNDD1 RNFT2 MZT2A COMMD7 MLH1 FARP2 SPA17 VAV2 DNAAF5 APH1A SULF2 MAD2L2 AUNIP UQCRFS1 OAS3 SH2D5 FOXF1 SCARB1 CCDC137 CENPM MCM7 SPATS2L MRPL4 TBC1D1 RNF26 SEZ6L2 MECOM PEX10 ITPRIPL1 PDE5A BEND7 PIMREG RBMX TDRP DNAJA4 KIAA1755 TDRD7 ZYX KIF14 PFDN1 F2R ECT2 ADGRB2 CNIH4 PACSIN2 GBP1 DZIP3 PSMB8 TTLL12 PRKD1 KLHL5 MDK SSH3 PTTG1 PLD3 EFNB2 TBC1D2B MMACHC LRPAP1 PIGT IRAG1 AATF PARP16 KIF4A PPP1R35 PHF19 ARHGAP10 RHOBTB3 PRPF19 CABYR TACC3 NAGA PDE3B NEFH CDKN3 COL27A1 SHOX RASGRF2 IGFBP7 TMEM9 HCLS1 TBX2 HSP90AB1 TNFAIP3 ANLN CANT1 ROBO2 RGS4 OXSR1 SNAPC5 DOCK2 FANCE MYPN SPOCD1 GYPC CSK LIN9 COBLL1 VWA1 PSME1 PKDCC SUPT20H MAPK12 DNPEP GALNT14 HYAL2 ZRANB3 HMGB3 RGS10 KIFC1 MYEF2 FLT1 MAB21L1 SMARCA4 FPGS CENPW THNSL2 HNRNPC CCN3 TRAF5 ARHGEF4 BCAR1 TRAF2 EML4 PNPLA4 FBL B3GALNT1 EDC4 MLLT1 NFE2L3 ADD1 DHX16 RNF4 MAP2 DNAJC22 C1orf54 HNRNPA0 CLK3 SLC43A3 RALY SHC3 WDR43 IGF2 IFNGR2 GJC1 MANBAL INHBB FBXO6 ZYG11A SPECC1 PALM IGFBP2 CABIN1 HHIP PGAM5 CYP27A1 PPP1CA AGK DGUOK STAMBP TNS2 SACK1H GAB2 SNN FMOD RHNO1 G2E3 PIM2 RHOJ SLC4A7 MRPL10 DAAM2 PIR ZDHHC12 VDAC3 C1QTNF2 ILRUN MRPS7 TST SPG7 NCAPD2 DHX30 ITPR1 ZNF215 SMAD3 MEGF6 IMPDH2 ACAN EXOC6 NTMT1 TTC39C SUSD1 CBX1 TRIM55 ERBB3 PLK1 PSEN2 LSM4 CCNB1 IMPA2 SORD TP53I11 ZNF681 FERMT2 EMC10 RHPN2 PCYT2 CREB3L1 NPC2 TNIK HLA-G SLC25A23 TPD52L2 REXO1 HJURP STOM TMEM160 RELN ZC3HC1 ADGRD1 NID2 TRIOBP RCC1 SKA3 RNF157 PSMB9 CENPA F2RL1 SAP130 U2AF2 PRDM16 LIPE NUP93 RUVBL2 RILPL2 NBEA ALX3 CACTIN ZNRF1 LMAN2L S1PR3 LRRCC1 TROAP CSRNP2 NES CFD EIF2AK4 EML2 PACSIN3 GATA2 SEMA3B SRR CDC20 ZMYND10 MARCHF3 CYRIB JUP TMEM131L GHDC PTPRS CTSH STARD8 PSTPIP2 TRIM14 IL17RD FAM89A TENM3 RPS6KA1 GUCD1 PRPSAP1 CDT1 APOD COLEC12 SPIDR CORO1A C1GALT1C1 TEAD4 SLC35F6 GRK3 SPC24 XRCC1 INTS9 ALPK1 RBM42 PLTP RASSF7 FAM120AOS CTBP2 ECHDC2 PKN3 C1QTNF1 ADAM33 XAB2 TOP1 KNTC1 CHRDL1 MEST TRIM46 NAP1L4 CXCL16 ADAMTS15 CKS2 NLGN4Y SLC12A7 DAPK1 TENT5B ZNF544 DEF6 DAXX MCM3 NRF1 GOT2 LTA4H KIAA0586 NR2F6 MTMR6 XPO6 CEMIP WDR62 ACTN4 POSTN REPIN1 TPCN1 GRK6 ELAVL1 OSMR GPRIN1 IL7R OLFML2A PRICKLE1 TGIF2 BIRC5 PCBD1 L1CAM VWA5A RBM15B AP1G2 COL4A5 PDLIM5 EZH2 CDCA5 PRXL2B ZNF365 REEP4 PLPP2 TUBA4A RBPMS DENND2B OAZ2 SMPD4 MIF4GD RAD23A OSBPL9 RHOF YEATS2 GAMT CEP70 CSRP1 TADA3 NSD2 TOX2 PPP1R13L STK11 FAH TIPE1 SPINDOC MOV10 PRMT1 NFKB2 GPAT2 HOXC11 CAPN15 BCAS4 SCN9A CCNA2 E2F2 RAB29 CHST3 CCHCR1 ATP6V0E2 NUP188 CEP85 VANGL1 PPP2R5D PES1 SGCE GPSM2 MEX3A UBASH3B PHKA1 PYGL NECTIN1 PAX3 MAP3K20 NUP35 AP1S3 RCOR1 UBE2S TTF2 LGALS3BP ISYNA1 ACO1 HFE MARCKSL1 LIMCH1 CIB2 IGDCC4 STAT3 AXIN1 CPED1 ZNF610 FAM107B HSPB1 POC1A ECE1 ZNF730 FNBP1 RPS6KB2 HOMER3 MAML1 PBK ECHDC3 SORT1 MYBL2 MCMBP PANX1 MYOCD MKI67 PARD3B ZNF578 SFPQ NUF2 PEG10 CNRIP1 AARD CD40 CEMIP2 P2RX4 LY6E DOHH PTGDS ST3GAL3 DEPDC1B PTGFRN DARS1 GUCY1B1 RNF10 SPINT2 GAS2L3 FBLIM1 KHDRBS3 RAVER2 ARNT2 DDX54 CENPO NELFB CIT MET NOP58 CRY1 ICAM1 ATP8B1 MED30 GFER MTA1 NDE1 NEDD4L PLEKHO1 G6PD TCOF1 SAMD12 WWC2 ETNK2 PKN1 ADISSP RAD51 GNAZ NETO2 CCDC50 BORA AKNA ZNF883 SPRED3 CCDC102A GSTZ1 SEMA4B SCRIB AFAP1 H2AX PSPC1 DHX38 ZNF732 WDR45B SH3BP1 CEP192 TOMM34 MOSPD3 SLC9D1 TLR4 LXN MRPL9 CENPN OCIAD2 MTRFR LRRC49 RAI14 ARID5A IFITM1 PC SLC24A1 UBE2T NXN TRMT9B CSNK2A2 STMN1 POU6F1 HMGN2 BEX1 TLE4 LAMC2 CNTROB HEBP2 OLFML1 KLHL29 RAB36 PPIP5K1 SCUBE2 HYI NRM FOXL1 KIF24 FAT3 WBP11 PTGER2 ARPC4 POLQ TRIP13 RAD51C NDN MAP4K2 ZNF594 TNS3 KDM1A MRPL11 HDGFL2 ILF2 SYTL4 SCUBE3 YDJC TMEM71 NDC80 NUP37 LRRFIP2 AMIGO1 INKA2 MITF KIF22 F2RL2 CALM3 ACD HR MPND UBXN2B RTKN2 SNCAIP PGM2 SEL1L3 DAPK3 SMARCB1 BUB1 BRD8 RASL10B OBSCN GABRB3 FAM53C DCLK1 GPX4 UQCC2 CDCA2 DNMT1 ZNF185 LURAP1 STK26 NOTCH1 ANKRD9 SELENBP1 PUS7 WDR4 MORF4L2 ARHGEF28 GPR176 CAMK2N1 TRMU ETS1 CDH2 TPM2 PSMD3 IL17RE ETV4 REEP2 PAK4 PIN1 SPATS2 RDH10 SNW1 ME2 MAP6 TRIM59 IGFBP4 SUV39H1 PPP4R4 SPOCK1 CEP19 PPM1B PTX3 RAB32 CCDC85A TTK C1orf198 LTBP1 JCAD DNAJC8 PTPN3 SLC16A3 BID CCNB2 PODN CNTNAP1 VASP GTSE1 HAUS8 TCTN2 ODF2 TOX CENPB TESMIN CCDC152 TSPAN14 SLC2A12 FUBP1 PRUNE2 SQOR PYCARD DENND1A FOXM1 P2RX7 INTS14 BLVRA TEAD2 TOMM40 LIFR AIFM2 HBEGF EEF1A2 JADE3 TET1 PENK ARAP3 LMNB1 UBALD2 CADM1 DVL2 SAMD14 ALDH7A1 CTNNAL1 CKAP2 KDM4D ISOC2 MED27 HDAC3 BRIP1 DBF4 MIOS FH INPP5A SEPHS1 MGARP ARMC6 POLB NAALADL1 ZNF518B PRKX THEM6 CAVIN3 TAF6 DTYMK RBM14 TSPAN17 CNN2 FZD7 COL4A1 PCDHGB4 ZCRB1 CENPV LBR ERAP2 ADRM1 RRP7A KISS1 MME AKT1 TMEM121 RANBP10 BCKDK HMG20B CNKSR3 APOL3 DNAJC11 RANGAP1 E2F5 SOX11 WDR5 PLAT EIF3F TPD52L1 KIF2C MYRIP RPP25 SYMPK STIM1 MAMDC2 PSKH1 SPHKAP MEIS3 TNRC6C FKBP5 TOM1L1 TCEA3 KRT19 NRSN2 KATNA1 PLOD1 ADAMTS3 NACC1 IGF2R CAPN1 MAD2L1 TMEM132A SYPL2 PEF1 SCMH1 CDCA7 PHLDB2 MAPKAPK2 GAL3ST4 BABAM2 NCS1 CNTRL IFITM3 EPHA2 ESPNL TEAD3 GSTP1 GALE SLC25A10 CCNH SUSD5 USP14 NEK6 RACGAP1 RRM2 MLF2 UBB VPS4A OSBPL10 MAPKBP1 C5 RTL3 CDK5RAP2 GBP3 LTBP4 PKP4 GGH WDFY1 MAPK8 TINAGL1 AGPAT2 NEK3 PRIM2 CYBA IFT57 BDH1 EPHB6 CELSR2 LAPTM4B MEX3D UBE2N KHDRBS1 TGFB1I1 PCSK6 NBPF3 TNPO2 ADARB1 TP53 LAMA3 AR CHST15 ANK1 SLC4A8 COL11A1 ESPL1 LITAF PLEKHA4 DENND2A NOSIP SHANK2 NPAS2 LY6K HACL2 SUZ12 SERPINB9 TIAM2 PCDHGA10 SAMD5 SERTAD4 NRXN3 IGFBP5 FZD2 SNRPB HLA-B DES CDK16 CDC42EP4 HNRNPR RARRES2 SERINC2 PSMC4 FGD4 SAE1 ADORA2B PPT1 EPHB4 ROR2 GTF2E2 ARSJ ADGRG6 ABLIM1 FIRRM KRT81 APBA1 UNC5B RANBP17 PIM3 AFAP1L1 SNRPC POLR2C EMD ARID5B KCNK1 NBPF14 PLEKHA2 SALL2 SHF LSM14B EBNA1BP2 PLEKHA6 RPL22L1 DTNB ATP23 MAN2B1 FSD1 COL18A1 RNPEP C16orf95 SIM1 TOR4A ATP8B3 PPP1R12C SLC22A5 MBOAT7 PRR11 TK1 MRPS18B C12orf75 STXBP2 SPTLC3 NACAD AIG1 B4GALNT4 STAT5A PRKAR1B EGFL6 MYH3 CNP UBAC1 HAPLN3 MASP1 IDH2 SINHCAF PSMD8 RAB38 AEN DCTPP1 STOML2 KHDC1 ACAT1 ZNF608 RASGRP1 DKC1 CDC42EP1 ITM2C RFX5 SDHB DENND3 NPTX2 NEK2 DGKZ RMC1 SHISA4 ERFE FUCA1 ERCC6L SDC4 RNF150 NMRAL1 WNT2B MSRB3 TSPAN18 MAP3K5 MID1 ATP6V1E2 PDLIM7 MFSD6 DAB2IP ZNF48 DMAC2 LOXL3 CMSS1 MAF NR5A2 PPARG MACIR MT2A CFH TNNT1 RAP1GAP2 SBSPON CTSC SECTM1 CEBPD NFKB1 CATSPER2 NAV2 CD9 PARP1 KDM3B EPHB2 RTCB SNRPD2 E2F4 DDX23 RUVBL1 KIF23 LIF SLC29A4 LRRC20 FBXL7 TDRKH GSTM3 ACTG2 LRCH4 MIEN1 LIMS2 GNA11 SRP68 GSDMD GLRX5 FBLN1 OTULINL RHOD SOWAHC TNFRSF11B PITX1 EPB41 KCND3 DDX10 GNA12 GTPBP6 SIMC1 PTPRF ZNF219 TP53BP2 B9D1 CDH6 DNTTIP1 PPHLN1 CATSPERT CDK2 IQGAP3 TFEB PRSS12 PLAAT3 IFIT1 POLR2E TMEM106C DYNLL1 PSMA5 FHL1 ATN1 ROBO3 MT1E GPSM1 RHBDF2 MAPRE1 JAG1 RAB43 TAP1 LRRC42 ALPL HSPBP1 BCR MFHAS1 FBN2 CD320 METTL22 HMMR C1RL RBM38 LZTS1 ARHGEF39 WNT2 EHD1 LMOD1 POMT1 APCDD1 L3MBTL1 RNF166 TNIP1 SLC25A29 TRIM28 CHRM2 AGPAT3 TOP6BL TRAIP APBA2 SF3A3 CDK8 PM20D2 MSRB1 RELB FMNL1 PLXNB1 DHCR24 SPECC1L KIF18A PELP1 RAB3IL1 DBF4B PNMA8A MRPS26 SCLT1 LYN SRF G0S2 GMDS TMEM14A ZSCAN18 VCL STK24 PEAR1 SVEP1 BAP1 C3orf70 GOT1 PTPA SNAPC1 ANO1 FLOT1 ACTA2 HVCN1 SYNPO LMNB2 MRPL39 COL4A2 STIP1 GALNT18 SLC25A4 UBE2J2 PAPSS2 USP53 SGO1 OIP5 ALDH4A1 IMPDH1 BRD1 PERP MOCS1 CORO2A ARHGAP22 SERPING1 PRELID2 THSD4 SPAG5 EXOC4 SH3RF2 CYB5R2 AAMDC TBC1D16 KIF15 COA3 DDX39A PHC2 CIAO2B GRIA1 PICK1 PRDX2 THYN1 PIH1D1 EYA2 COL22A1 IFIT3 FANCD2 EMC9 RAB11FIP1 C1QBP TOR3A BCAM SOD3 FTSJ3 SLC25A6 NCAPG2 MEIS1 FYCO1 GALNT6 UACA MAP6D1 POC5 AGTRAP PTMA SMO ABCA8 ZNF496 CDC25A ALYREF CAP2 NCAPH2 LNP1 FAR2 ANKRD29 CUL1 CARMIL1 ADGRA2 FOXF2 HLA-F GPC1 TMEM25 APOBEC3B NR2F2 AGRN NTN4 THAP4 ACBD7 CPNE2 NTRK2 PPIH LIG1 PIM1 SYNGR1 MUC1 RPL39L TLE5 RAB8A SSRP1 PNPT1 CKB NIPA1 CASP6 PGM5 PLCXD2 MZT2B DDIAS ZNF492 TRIM69 NUP98 GSR KIFC3 ALDH18A1 SLC44A2 CNN1 LPAR1 BIRC3 HMGB2 OSBPL5 FHL3 KIF20A FIBCD1 KRT7 FLI1 C1S KRT8 CPAP GPRC5A PRTG DIAPH3 CDCA7L NXPH3 BRSK1 AKIRIN1 PLXND1 SLC35B2 SLC2A1 TCF3 POMGNT2 TUSC3 ITGA7 MYL9 DEPDC1 NFIB RAVER1 SLC2A8 ABCA3 MGP GULP1 PLCXD3 C1R SIPA1 NUDCD1 KIRREL3 DDX18 AURKA FBXL2 GINS4 NHSL1 CPA4 DCBLD1 MTA2 BUB1B MYLK ODC1 TDP1 NAT10 NECTIN2 GCAT ERBB2 TNIP2 PTN RASL11A CCL2 SUN2 GRAMD2B TNFRSF10C PLXNB2 EZR DCLK2 RASSF3 NPM1 SDC1 TACC2 NAXE PNMA2 ROR1 UTP4 SYT11 HOXC10 TSPOAP1 PTMS CHERP ATF6B UHRF1 LRP5 RFWD3 PFN2 EXT1 HMCES KIAA2013 ABCC3 MFF PDK3 BTG3 WWC1 CDH4 CENPU RHOU IMPA1 SYDE1 CAVIN2 CDC25C TPX2 ADAM15 KRT18 SEPTIN9 RRP1B SNRPA SYNGR2 SAPCD2 COG7 MATN2 TRHDE TBC1D2 INPP4B POLR1E COQ2 PREX1 NLGN1 FOXP4 CHMP1A CEP55 HDGF FES ABHD8 PRC1 RASSF1 SLC39A1 SH3RF3 HSD17B10 PPIL1 MFGE8 DMKN YY1AP1 DPH5 UBE2R2 HAUS4 TYW1B RBM12

Column: 41467_2025_57503_MOESM6_ESM.xlsx-Fig1f-Unnamed_1; 41467_2025_57503_MOESM6_ESM.xlsx-Fig1g-Unnamed_1; 41467_2025_57503_MOESM6_ESM.xlsx-SuppFig1i-Unnamed_1
Genes (1358): ARHGAP20 AIFM2 C16orf95 GSR ABLIM1 NUP98 CDK2 RALY AR UBE2S CCDC137 SUN2 TMEM106C UBE2N APOBEC3B STAT5B LMNB1 CD40 DOCK2 PSTPIP2 SEPTIN9 PAPSS2 SRF VWA5A FOXM1 FAM53C DDX54 PACSIN2 ANK1 CREB3L1 XPO6 CEP192 PPP4R4 CTNNAL1 BEX1 C1orf54 DVL2 GOT2 KIF20A C3orf70 HACL2 TLR4 MRPS26 ZNRF1 HVCN1 CHTF8 SLC16A3 NACC1 NACAD LIF COL18A1 HOXC10 CAPN1 TACC3 SMAD3 BCAR1 ARRDC4 AARD RMC1 NBPF3 LITAF MLLT1 TPX2 FYCO1 LXN CPNE2 FNBP1 BORA EFEMP1 NRXN3 SFPQ STK11 RASGRP1 TADA3 OAS3 POU6F1 TRHDE UTP4 UBB ALDH18A1 CHERP LPAR1 NR2F6 CYBA LTA4H CTSH TNS2 LRRCC1 G2E3 PHB2 CDCA7 MID1 RELB MFF UBALD2 DDX39A PRSS12 NTMT1 PSMC4 MAP3K20 CDC42EP1 DHX16 CCN3 C1S IGF2R KIRREL3 MFSD6 CXCL16 DHCR24 PRDX2 SNCAIP SUV39H1 CAP2 WBP11 IFIT1 SAMD12 OXSR1 SLC25A4 SSH3 NCAPD2 POSTN PRKD1 KRT18 IQGAP3 WDFY1 NFIB NDN BUB1B RASL11A HMGB2 TPM2 TNFAIP3 SRP68 ISOC2 SMO AFAP1L1 VWA1 HSP90AB1 COLEC12 RPL39L NUP93 PTTG1 LIMCH1 FAM120AOS DYNLL1 POLB PEF1 MECOM RUVBL2 IGF2 ZNF185 LRPAP1 PM20D2 CABIN1 B3GALNT1 PES1 ACTG2 EXOC4 PDE3B SDC4 TNFRSF10C PITX1 MLF2 HMG20B THY1 PRIM2 MKI67 VASP COG7 FHL3 PLPP2 NOSIP TLE5 NLGN1 FOXF1 GSTP1 NFE2L3 PSMB8 P2RX4 UNC5B RACGAP1 PTPRF RAB29 SBSPON MYH3 SPG7 MAPKAPK2 DNAJC8 NDC80 IFITM1 MEIS1 TEAD2 GMDS LZTS1 MGP MAMDC2 GJC1 FAM89A AGPAT3 RAB38 POC1A CPA4 RBM38 FARP2 DTNB CHST15 BAP1 ADGRA2 SECTM1 PRMT1 F2RL2 C1R NEK2 CENPN RBM15B SLC35F6 CCNB1 PC RDH10 SPINT2 SNRPA TRIP13 MAPK12 EPB41 VDAC3 RTCB IDH2 TNFRSF11B MT1E FIRRM CDH4 AFAP1 INKA2 TAP1 IL7R POLR1E CFD PLEKHA6 MYOCD CAPN15 GHDC PDLIM7 SLC25A29 CMSS1 PRR11 THAP4 ZNF608 EML2 CIAO2B ZNF518B ATN1 RAB32 PRDM16 CCDC50 PSRC1 ZYG11A STAMBP DENND2B GABRB3 WDR62 EFNB2 DOHH IGF2BP3 SYMPK TRIM14 NBPF14 NAGA TPD52L1 NRSN2 ECT2 PPT1 RASL10B GAS2L3 MME TTC39C ABCC3 C1orf198 NAALADL1 AGK MCMBP L1CAM ARHGAP10 CENPO IL17RD GNA11 MFGE8 GPSM2 PTMA AATF NFKB1 KIF18A MET PKDCC KRT8 EML4 NRF1 KDM3B COL4A1 SLC44A2 LAMC2 ACO1 OLFML2A CYP27A1 MRPL39 RANBP10 G6PD ATP6V0E2 TENM3 RTL3 NLGN4Y SPATS2 GTPBP6 OIP5 MAP3K5 PEAR1 CATSPER2 TST DCLK1 TROAP PAFAH1B3 HSD17B10 OSBPL5 BCKDK HMGB3 PPIH STK26 EXT1 FOXP4 LY6K BID DDX18 CABYR DCBLD1 SLC2A1 TSPAN18 MEX3D NR5A2 PTPRQ GPAT2 CNTNAP1 CDCA7L MDK ODF2 POMT1 SH3BP1 ZNF578 HJURP PODN SPHKAP DAB2IP PDLIM5 ARNT2 HDAC3 PLTP KIAA1755 PLCXD3 GPRC5A SKA3 SCUBE2 KDM1A TMEM25 JUP GPSM1 CDC25C SYNPO PBK THSD4 THEM6 POLR2E REPIN1 IFT57 KATNA1 GSDMD NMRAL1 PPARG PGM5 NAT10 ATF6B MAP2 MORF4L2 CHRM2 PRPSAP1 RAP1GAP2 SYT11 OSBPL10 KRT81 FOXF2 MLH1 MRPL4 OCIAD2 ALYREF DNAJC11 EPHB6 ARHGEF28 ROBO3 TIAM2 SDC1 PAX3 GSTZ1 EMC9 EZR ADISSP FUBP1 SHC3 PACSIN3 NELFB PCYT2 COQ2 RBMX ADGRB2 CNN2 KIF22 MEGF6 UBXN2B CNTROB KIF15 MED30 NUP37 FANCD2 TGIF2 GBP1 EPHB2 ACBD7 LTBP4 TNNT1 ALDH4A1 CD320 NUF2 TRMU DGKZ PLEKHA2 PNMA2 ICAM1 BIRC3 LIFR ARHGAP22 SNRPC NTN4 FBXO6 APOL3 SLC22A5 SPRED3 PRPF19 VAV2 PAK4 FBN2 CENPB CDK8 TP53 ZNF219 PPM1B MZT2B ESPL1 HNRNPA0 STK24 MOV10 SLC29A4 SPAG5 PRELID2 FLI1 TMEM131L LURAP1 LRRFIP2 PRC1 PSPC1 CHMP1A NCAPH2 USP14 SHOX TSPAN14 GATA2 C1RL TBC1D2B KIAA0586 REEP2 ZNF594 SNAPC1 PRR7 NEDD4L FAT3 MACIR COA3 GUCD1 MOCS1 SPATS2L MANBAL FES WDR4 EBNA1BP2 TRIM69 EHD1 RPS2 GALNT18 KCNK1 CKB MARCKSL1 STIM1 PIM3 ZSCAN18 PICK1 FUCA1 SELENBP1 NSD2 GNAZ CEMIP CELSR2 STXBP2 SPC24 PELP1 UHRF1 SALL2 ZDHHC2 SNAPC5 TET1 PYGL CASP6 MYL9 CEP19 PALM ESPNL METTL22 TNS3 HOXC11 HHIP INPP5A BRD1 FBL DAPK1 MZT2A WRNIP1 LIG1 ATP8B3 MAML1 CCNA2 RGS10 P2RX7 KRT7 LAMA3 MAP6D1 HDGFL2 RAB11FIP1 OTULINL SGO1 ME2 FBXL7 HMMR SAP130 STOM ILRUN HDGF FBLN1 SULF2 ADD1 RBM14 ZNF48 H2AX EIF3F KDM4D ADAM15 FMNL1 DBF4 PIMREG DENND2A CPAP TENT5B ZDHHC12 TNRC6C MTA1 SIM1 MYRIP PLEKHA4 DBNDD1 ARID5A GULP1 TMEM71 CCNB2 KHDRBS1 ANO1 PNPLA4 DNPEP TSPAN17 PPP1CA SERTAD4 CORO1A SEL1L3 F2R NIPA1 DAPK3 COL4A2 RRM2 OSBPL9 HAPLN3 RAVER1 SPECC1L IMPA2 ARPC4 MITF SAMD14 DBF4B EPHB4 SHANK2 B9D1 LIPE PARPBP RBM42 HYAL2 ZNF610 DTYMK FANCE TRAF5 KIFC3 PLEKHM2 SLC25A23 TOMM34 CAVIN3 NCAPG2 TFEB MAP6 MT2A SAP30 SEZ6L2 UBAC1 CDCA5 LBR SIMC1 BUB1 PPP1R12C GALE CACTIN SLC35B2 GRIA1 CSRNP2 E2F2 SORBS1 EGFL6 LGALS3BP ZMYND10 PDK3 CSNK2A2 DZIP3 MIEN1 PTPRS ZYX CENPU ADAMTS15 RHBDF2 GAB2 IMPDH2 DNAJC22 IMPA1 IGFBP5 TDRKH GRK3 WDR43 LAMA5 CIT GNA12 ADAMTS3 ATP6V1E2 DES ZNF492 KLHL5 GLRX5 LNP1 PSMA5 TNIP1 CDC20 RHOBTB3 TEAD3 LRCH4 SMPD4 ITPRIPL1 MAD2L2 MATN2 BIRC5 SQOR DGUOK SACK1H CKAP2 GAL3ST4 FAM107B CEP85 CYRIB TOX TRAF2 VCL POMGNT2 DEF6 PSEN2 RAB43 LMNB2 TP53I11 DMAC2 AP1S3 POLQ SERPINB9 HAUS4 ROR2 YWHAH MEST GALNT6 MRPL10 UACA TBC1D16 DIAPH3 RHPN2 ADARB1 GSTM3 USP53 GUCY1B1 SYDE1 ITGA7 RASSF3 MCM7 NPTX2 SLC43A3 KHDRBS3 FZD2 NEK3 CALM3 GBP3 KIF24 PGAM5 HAUS8 CELSR1 CDH2 SH3RF3 CSRP1 PLAT CORO2A GTF2E2 RNF157 AKT1 GOT1 GRK6 RAVER2 B4GALNT4 PLXNB2 UQCRFS1 MSRB1 MAF CNP PIN1 ECHDC2 NTRK2 VPS4A TLE4 TRIM59 SEPHS1 BTG3 NAV2 ARID5B CENPW SEMA4B TUBA4A SNRPD2 AGPAT2 DNMT1 PKN3 DMKN TOMM40 TMEM160 AGTRAP SGCE COL4A5 AMIGO1 KNTC1 PERP AIG1 TNPO2 ADORA2B ACAN ALPL DEPDC1B TNFRSF10A RARRES2 PTPN3 FOXL1 KIAA2013 RASSF1 POLR2C LRRC20 TGFB1I1 FZD7 SUSD5 CIB2 DNAJA4 CADM1 CCL2 HNRNPR RASSF7 TIPE1 RRP1B RFWD3 LMOD1 UBE2R2 GPR176 CYB5R2 RCOR1 ZNF544 RILPL2 TYW1B PRKX MYPN PTGFRN WNT2B NETO2 RNF150 S1PR3 RANGAP1 CHST3 ZRANB3 STIP1 MIOS DDX10 AURKA LOXL3 PTN C1QBP BRIP1 FAH ALDH7A1 HYI SCLT1 CENPV PEX10 CCNH E2F4 PTMS PPP1R13L U2AF2 SPOCK1 EXOC6 SPECC1 FSD1 TNIP2 GTSE1 NECTIN2 E2F5 AUNIP LIMS2 ARSJ EIF2AK4 TAGLN PEG10 NDE1 HOMER3 DAXX RNF26 LSM4 GCAT PHKA1 BRD8 PIM2 TCTN2 RPS6KA1 INTS14 AKIRIN1 DCTPP1 KIFC1 ACTN4 LRP5 PCDHGA10 CENPA GRK2 RUVBL1 MOSPD3 PENK NPM1 SLC25A6 SCN9A TPD52L2 COL11A1 SUSD1 PCBD1 CDK16 ALDH1A1 RHNO1 MTMR6 NGEF TMEM9 CD9 FIBCD1 WDR45B DARS1 DNM2 LIN9 PHC2 GINS4 PPP1R35 ACTA2 PLD3 CDKN3 TINAGL1 C1QTNF1 ATP23 PRICKLE1 ROBO2 ODC1 ZNF496 REXO1 RASGRF2 CTBP2 NR2F2 PIR HSPB1 HLA-B TOX2 PRKAR1B TTK CFH DDX23 SOX11 TRAIP IFITM3 SLC4A7 APOD SLC12A7 FLOT1 SLC39A1 TOR1A PKP4 ANKRD9 CNKSR3 TRIM28 MED27 NEK6 RNF4 PUS7 CNN1 SIPA1 TBX2 TRIOBP CDK5RAP2 SEMA3B CHRDL1 PPIP5K1 ETNK2 CDCA8 MIF4GD C3 RAD51C BLVRA ZNF681 PARP1 SHISA4 EZH2 RNPEP PPIL1 HEBP2 SNN CKS2 CAMK2N1 MPND TMEM121 IMPDH1 RPP25 DEPDC1 CBX1 TBC1D1 PNMA8A ZNF883 WNT2 ZC3HC1 UBASH3B DNTTIP1 KIF14 MAPKBP1 PPHLN1 THNSL2 ERBB3 TTF2 KRT19 AGRN SLC24A1 ARHGEF4 SMARCB1 HNRNPC AKNA MAB21L1 UBE2J2 APBA1 CNRIP1 RGS4 SUZ12 SYTL4 FBXL2 PLCXD2 TMEM14A PSMB9 FERMT2 MUC1 ANKRD29 AAMDC DENND1A TCEA3 ROR1 PCDHGB4 COMMD7 PKN1 SNW1 TSPOAP1 RAB36 MAP4K2 PFN2 ZNF730 XRCC1 BCR PTGDS NFKB2 MARCHF3 XAB2 MAPK8 RELN IGFBP2 PDE5A PHF19 SINHCAF ISYNA1 PTX3 ERAP2 KCND3 NHSL1 APBA2 ALPK1 C5 MARK4 MCM3 MMACHC IFIT3 TDRP PFDN1 SH3RF2 MYLK IGDCC4 SLC2A8 HR NAXE RRP7A TCF3 ITPR1 FPGS PANX1 ARHGEF39 TMTC1 CDT1 MSRB3 OLFML1 NEFH NOP58 CDH6 MRPL9 LYN MEX3A CNIH4 CSK C1GALT1C1 PCSK6 SAPCD2 NCS1 CLK3 INTS9 PSME1 ERCC6L TDRD7 COL22A1 CCDC85A LRRC49 YY1AP1 NUDCD1 PNPT1 HMGN2 PLEKHO1 PLAAT3 BDH1 ARMC6 PLXNB1 BABAM2 MEIS3 NID2 RHOJ EDC4 LY6E FGD4 HOXA13 KNSTRN TAF6 CCDC102A GRAMD2B COBLL1 IL17RE GALNT14 CEP55 LRRC42 EPHA2 FKBP5 GGH SMARCA4 PIGT TMEM132A MAN2B1 LMAN2L SF3A3 ACD CCDC152 DKC1 DNAAF5 PHLDB2 KIF23 NUP188 SLC25A10 RNFT2 ANLN JADE3 DDIAS BCAS4 CPM NPC2 SYNGR2 LTBP1 CAVIN2 ACAT1 GAMT WWC1 APCDD1 SRGN OBSCN NUP35 BCAM PRTG NXN CEMIP2 NAP1L4 RAI14 TDP1 PPFIBP2 ELAVL1 PRUNE2 PSMD8 MGARP RAB3IL1 EMC10 SDHB NPAS2 TPCN1 WWC2 PARD3B PLOD1 RBM12 SLC9D1 DHX38 SYPL2 TRMT9B ADGRD1 TACC2 SOWAHC PSMD3 FAR2 RHOU HSPBP1 WDR5 CRY1 C12orf75 RPS6KB2 ATP8B1 KLHL13 SPIDR REEP4 KIF2C COL27A1 SPA17 PPP2R5D FBLIM1 CDCA2 NECTIN1 RNF10 PIM1 CATSPERT ABCA3 ZNF215 CTSC SCMH1 OAZ2 CCHCR1 JCAD RCC1 ABCA8 STAT3 PGM2 TTLL12 ADAM33 SNRPB RTKN2 ADGRG6 SPINDOC CARMIL1 KLHL29 ILF2 PLXND1 TP53BP2 SCARB1 MTRFR KIF4A CENPM CDC42EP4 MRPL11 MTA2 BEND7 C1QTNF2 RBPMS PLK1 LAPTM4B MYEF2 RNF166 DCLK2 SMAGP SAMD5 ZNF732 F2RL1 NBEA ZCRB1 PSKH1 TOR3A G0S2 SCRIB HCLS1 ABHD8 HBEGF ALX3 MRPS7 STAT5A SORT1 PYCARD ADRM1 AEN TESMIN OSMR FH RAB8A DLGAP5 ECHDC3 DPH5 KISS1 FMOD PRXL2B BRSK1 STOML2 SUPT20H MAPRE1 RFX5 PARP16 VANGL1 ERBB2 INHBB UQCC2 RHOD MRPS18B TRIM55 CEP70 RANBP17 SVEP1 SLC4A8 AXIN1 FHL1 TBC1D2 THYN1 ETS1 NOTCH1 NXPH3 YDJC ERFE INPP4B HLA-F SPOCD1 SOD3 SYNGR1 CDC25A APH1A GPC1 PIH1D1 PTGER2 IFNGR2 DAAM2 SHF SAE1 RPL22L1 ARAP3 YEATS2 CNTRL MYBL2 DENND3 IGFBP4 ECE1 SERINC2 HLA-G FTSJ3 CANT1 GPRIN1 TNIK EVA1C EEF1A2 TOP6BL RAD23A RAD51 DHX30 ZNF395 SH2D5 SORD PTPA MASP1 IGFBP7 SLC2A12 NES L3MBTL1 TK1 GYPC SSRP1 TEAD4 IRAG1 EYA2 TOM1L1 ITM2C SERPING1 STARD8 RHOF FLT1 POC5 KHDC1 PPME1 TCOF1 EMD AP1G2 GPX4 CUL1 ETV4 ST3GAL3 UBE2T TOR4A TRIM46 LSM14B SRR SCUBE3 PREX1 MFHAS1 SPTLC3 HMCES STMN1 NRM JAG1 GFER MAD2L1 TOP1 CEBPD TUSC3 CCDC85C CPED1 ZNF365 MBOAT7

Column: 41467_2025_57503_MOESM6_ESM.xlsx-Fig1f-Unnamed_8; 41467_2025_57503_MOESM6_ESM.xlsx-Fig1g-Unnamed_8; 41467_2025_57503_MOESM6_ESM.xlsx-SuppFig1i-Unnamed_8
Genes (1658): SSR1 CPNE8 SLC6A15 BRD2 NKX2-6 DUSP11 CALM2 VDR PITPNC1 TMCO6 NPAS1 H2AC8 ZNF521 ADAMTS13 ESCO1 ABLIM3 DHRS1 FOSB DTX2 EFNA5 IER2 BARD1 PAPPA KLHL28 TMEM47 ELAPOR1 RUNX2 KDELR3 IER3 RNF212 ZNF555 H2AC14 IRF2BP2 SERPINE1 AKR1C2 CREBL2 HOXC4 MFAP3L NBEAL1 SPRY4 RASD2 NRG1 ZNF646 EGR3 SORCS2 BMPR2 JAM2 LINS1 TNXB YPEL3 CYP4V2 EMX2 ABI3BP RPS28 CAMKK1 SLC37A3 TMOD2 FGF13 NAAA WDR19 CDON EHD2 CARMIL2 TMEM154 HSD3B7 ACE H2BC14 KRTAP2-3 HS3ST3A1 CNIH3 ANKRD42 NOMO2 EME2 SLC20A1 ZNF320 SLC39A13 SACS ELFN1 ZFP37 ALDH1L2 ARSA WDFY2 UBE2W COMP HLX SLC67A1 PRKAB2 AKT1S1 IRX3 ZNF549 MT-ATP8 CXCL6 KCNS3 PDE4DIP TFAP2C ZNF217 LYPLA2 CDC42EP2 PPFIBP1 CPEB1 INSIG2 PAM LGR4 HOXB3 CPEB2 PUS7L EMP1 IFNAR1 ZNF276 XIAP FAM110B H3C11 B3GALT6 NRP2 H4C8 BEND6 DYNLT3 KIAA1549L GORAB HSPA5 SETD1B TFPI2 S100A3 PCDH7 ARHGAP32 TMEM41B TAF13 ARMCX3 CYB561 MSMO1 MEF2C PPP1R3C FAM217B ZCCHC14 HOXD3 EXOC8 HM13 TENM4 DKK2 CHST11 F8 LMBRD2 RCBTB1 VCPIP1 ADGRL2 MFSD11 ATF3 SPSB2 H2BC11 ID4 CXCL3 CORO6 KAT6B ZMPSTE24 MEGF9 H1-5 MMP12 CSAD FAM180A SMYD3 PLAGL1 HOXA9 NDNF E2F7 ZNF419 BCL9L AHDC1 SLC35H1 EML6 SYTL3 VAMP1 SP4 BRINP1 SMG1 CALB2 ARHGAP12 ID2 DSEL NTM TSPYL2 DOP1A SGCD HERPUD1 RAB3IP NDRG1 RASAL2 TMEM38B AP3B1 MMP16 TCEAL9 SCG5 H2AC4 ADAMTS14 YWHAB RAC2 CSMD2 ZC2HC1A EBF2 SERPINB2 NFKBIZ GCC2 SMPDL3A AKAP6 FZD1 ADAMTS5 FIBIN SGIP1 GRPR AGTR1 HIP1 MCEE DEDD2 SNPH KCNJ15 RCAN3 PPP1R3D CREB1 PAX8 INSYN2B DYRK1A PDZD8 HEPH AXIN2 FAM234B NR1D1 H2BC13 LGALS3 SLC6A17 PAQR5 SRPX2 IDUA NFIX LRRC15 SKAP2 EIF4EBP2 LTBP2 HERC3 MBOAT2 KCNJ2 CENPC PTPN14 TRIM13 ADM GLS CDK6 NDUFV3 HECTD2 PMEPA1 ARMCX4 PCSK1 CD46 MYADM ZNF92 SEMA4C PABIR1 PRRC1 ABTB2 CCDC32 SRD5A1 DNM1 TTLL3 INSYN2A MZF1 RAB5B PTGES CNTN3 H4C6 CCDC142 MN1 DBT EMCN JUND SLC13A4 BACE2 TMEM87B IRF1 DPT MEI1 CYLD TUBG2 NFAT5 CYGB BCORL1 RIMOC1 FAM111B TBC1D17 GFRA1 RFLNA B4GALNT1 ZMAT3 CD24 DDIT3 GAN MMP2 ZNF574 EIF1AX MST1 ANKRD34A HDAC9 B3GNT8 ZNF536 PAMR1 C12orf56 GPR173 FKBP9 ZNF662 ZNF548 C9orf72 RIMS1 HOXD9 RNF112 ATOH8 GDNF MAP1A DORIP1 ZNF668 NT5E SRSF8 GNB4 THRB ZNF394 AREL1 CLCN3 CCN4 RABIF ENPP4 MNT ANXA4 CLMP STYX SLC2A13 ZNF416 SLC16A1 LPXN TRPC4 ZNF155 DCUN1D3 ZNF557 MTURN MSX1 MOB1B DOCK3 BBC3 TMEM170B GPR156 CUBN COL12A1 CDA DCBLD2 H4C2 COPZ2 ZNF791 FER ZKSCAN4 ENPP1 CDK5R1 CBX8 HOXC6 DNAJB1 RNF128 SCFD2 KIF3A LPAR2 CLEC2B SEMA3C PLEC SETD7 PLEKHM3 DGKI ANKRD44 TMEM91 DGCR8 RBMS1 FN1 ZC3H4 IGIP DUSP7 AP1M1 ZXDB DOK6 KIFAP3 BTBD19 EEPD1 LRIG2 ENPP2 SNX4 H2AC12 PPT2 ALDH3A2 BHLHE41 TMEM80 RIMS2 HOXA7 GDF5 CCIN CASS4 PRPS1 SCIN DTX3 WNT16 HOXD11 SLC30A7 MFSD1 AKAP9 BRWD1 ZNF226 MRI1 ADAT2 NCSTN C8orf58 DDX17 SFRP2 PDGFD SPACA6 TRIB2 ZNF235 CSRP2 ANGPTL4 ZNF121 PLPP1 BLTP3B HSPB6 SAT1 MLH3 CXCL1 ZNF571 SRGAP1 PDE1A ADCY7 ZNF354B CLDN11 ZNF780A SNED1 PXYLP1 SMAD9 HARBI1 CLN8 THSD1 PIGZ ATXN7L1 NOMO3 ARHGAP24 IRX1 PLOD2 OTUD3 EPHB3 PTPRB PCMTD1 IPMK FOS CALHM5 PRLR SPRYD3 VPS13C KLHL17 ZNF417 NTNG1 SGK1 DOK5 EMB KBTBD11 ZIC1 KCNN4 TLE3 TJP1 KCNC4 COL7A1 TWF1 H4C4 MAFG LRRC58 PLPP3 MEF2D DUSP10 NAP1L3 ARHGEF11 ENO3 KDM5A HOXA5 SLFN5 RSRP1 ZBED6 TNFSF9 BEX3 MIA3 TRIT1 REP15 DDX47 TNFSF4 PCDHGA2 TNFRSF19 GALNT5 ZIC4 CDK1 SLC9B2 HTR7 OGT PTCHD4 ABTB1 SYNJ1 SLC33A2 WNT9A PNRC1 NREP RGS14 STEAP3 CCNE2 BBS10 SLC4A11 KY SLC27A1 UBQLN2 ZCCHC3 TCP11L2 PPIL4 NIPAL3 PDP1 RGCC N4BP2L2 TMEM119 ENTPD4 HMCN1 OSGIN1 NCALD PDE4B TSHZ2 NCKAP5L WDR5B PER2 UBE2A LURAP1L HHIPL1 ZKSCAN7 CPNE7 CREBZF ZBTB1 GASK1B EDEM3 PLA2G4C ARL4D SHOC2 MMP14 ETNK1 HTR2A LNPEP STC2 DNAAF11 XYLB KLHL21 NUAK2 TSHZ3 SPARC TAFA5 TCF7L2 AFF2 MKX DMTF1 ATG2B NAPRT PLXNC1 PRICKLE2 COL5A3 LRRK2 TTC14 LDOC1 SLC16A7 IL1RAP H3C1 CLGN KIAA1958 SLC35G2 MINDY2 LRRC57 VPS25 DST STEAP2 ERG ARL4C MYCBP2 WDR45 ATM JARID2 DDX39B TMEM50B UBR3 CLU CBX5 SNIP1 IRX2 ITGB7 RAB10 PCDHGA4 DGAT2 PGBD4 GLCE OSR1 GAL ABCC9 GTPBP2 HBP1 HOXB7 EPG5 SAMD11 APBB1IP TOR1AIP2 NTNG2 H3-3A EN1 ZNF579 FOXJ3 CRACR2A GNPDA2 ADGRL1 CLEC14A H2BC5 SOX4 APOBEC3C FST HOXB4 QPCT MYO1D ULBP1 STX1B MTMR9 KDM5D STRIP1 PYROXD1 MAT2A SESN2 CCNT2 PTPN22 CASP10 NRBP2 GABPB2 MLKL NATD1 ABCC5 UST PIK3R1 EXPH5 TMEM204 ARF6 RRAS2 RNMT LBHD1 KMT2A H2BC21 TUBA1C IDS SLC25A37 COLGALT2 SAMD1 GHR RFX8 UBC IL17RA H1-1 FAXDC2 MPP3 ANK2 MYC ZNF500 CGNL1 SLC26A2 BAG4 PITPNM2 GLI4 ZC3HAV1 SGCG H4C5 PIK3IP1 PSAT1 KMT5C TNRC6B MAML2 ADAM32 FZD8 GPAM LMBR1L MMP24OS UBN2 SLC30A1 EPB41L3 BHLHE40 SDCBP2 AUTS2 TRIM65 ANXA8L1 GNG11 AHI1 NET1 OAS2 AP4B1 OTOGL ISLR GRIA3 NALF1 HAPLN1 KCTD21 ZNF624 PTPN4 DOCK4 PITX2 COL6A3 TGFBI SLC1A3 PTER ITGB2 GEMIN8 FKBPL PCDHGB5 NKX3-1 PODXL CENPQ ZNF385D SYNGAP1 SESN3 TMEM117 MCL1 RHBDF1 DEPTOR ACVR1B NUP153 H3C12 SERTAD3 ACCS MMP1 EFR3A MAP2K7 FANK1 STS PUS3 GREB1L HOXB6 SLC25A36 RPS6KA5 GFPT1 CXCL8 CCNL1 FCRLA ITGA1 RAB6B AK5 NAA80 RAB2B TMX3 CARD6 TWIST2 INTS5 PRDM1 COL17A1 ABCF3 PCDHGA8 LNX1 NCAM1 MSC ZBED5 DPY19L3 ZNF345 VLDLR DENND2C FRMD3 AGPAT4 TEP1 DDX60L GLI3 MAML3 CASP2 PARVB TNIP3 DNAJB9 EGLN2 LIN7C SNRNP48 ANKRD10 KIAA1586 DPYSL2 QNG1 BAMBI CHIC1 H2AC6 H2AC20 MAGEH1 ZFP30 CEBPB SH3TC2 MFAP5 PTGIR MAPRE2 CAPZA1 DENND1B FBXO32 SATB2 RGS20 ATOSA ELOVL4 H2BC15 SGCA CCDC186 SELENOP SPTB MTX3 WNT5A GBE1 SLC43A2 HAPSTR1 ZNF493 CCN5 CMYA5 ADAM23 PORCN ATP6V1A GABBR2 FLRT2 DPP4 KLF3 WDR81 GBP5 FKBP11 ADAMTSL1 HOXB13 NRP1 RBPJ PHACTR2 PLK2 LENG8 AGAP1 ATG16L2 DDIT4 FKBP7 GFOD1 WIPI1 RASIP1 CH25H VAMP2 MAP3K1 WASHC4 B4GALT1 SLC41A2 ELK4 TOPORS CCDC80 H4C3 LBH KALRN EIF1AD PJA2 APOL1 HNRNPDL PLXNA3 LMO4 PLK3 EIF2AK3 IL20RB SATB1 TSPAN13 HUNK DAB2 SYNJ2 FAM43A LIMK2 PCNX2 MAMDC4 PPM1K RUSC2 ZNF222 ZNF827 HELLS TCEANC CRY2 CAV2 COL1A1 SLC10A7 ZFP36L2 EEF2K SETBP1 FGF2 DNM3 GARRE1 SLC22A23 SFT2D3 RTL10 DIRAS3 INHBA OLFM1 RASSF8 C6orf132 CHURC1 FMNL3 APOL6 BMI1 POLR3B RBM23 MTFR2 ZNHIT2 OPCML SLC61A1 ZBTB3 LDLRAP1 RCOR3 RGL1 CD55 CDC14B NPR3 CXXC5 TNS1 VHL NCOA3 PDGFC SLC5A3 ABRAXAS1 GOLT1B SLC49A3 FRS3 TAMALIN POPDC1 JMY ATOSB PPP1R15A GRPEL2 YOD1 LMBRD1 H1-4 CACNA2D1 SLC22A17 AZIN2 HECW2 RAB11FIP5 ACAP3 RIMKLB FBXO33 ITGA10 FAM120C PAQR3 ZNF596 H4C1 CALCOCO1 FZD6 SKIDA1 ADAMTSL4 PLXNB3 MATR3 KDM5B KCNJ8 NECTIN3 CHMP1B NXT1 PITPNB SSH2 TSPYL4 CHD7 PGM2L1 SEMA5A TWIST1 ST6GALNAC5 ITGAV H3C7 IFITM10 PGPEP1 SELENOI CSF2RB RASA1 GIGYF1 COQ10A TBK1 MINAR1 REEP3 INSIG1 SERPINA1 ALKBH8 BRK1 CCNL2 ID1 ZBTB24 KATNAL1 TTC3 TBX15 SLC25A51 FIGN KDSR PAX6 RNF168 SHANK3 MYO6 XAF1 GPR137C PARP8 ZNF830 ARL6IP1 PLPP4 SSC5D PRKG1 GCLC BAALC ARID3B MILR1 GNPTAB HSPB8 KCNK6 CHAC1 B3GNT9 PLEKHF1 H3C10 HMOX1 ZNF518A MMRN2 CLK2 MXI1 RBL1 MOCOS MIMS2 CCPG1 ABCA6 ELAPOR2 MAST3 PHLDA1 ANKH PIGC TBC1D8B PYGO2 ABL2 GAREM1 MTHFD2 GUCY1A2 NR4A2 ACBD5 HOXB2 ATP6V0A1 RO60 FBXO46 OLFM2 GAS7 PEX11B SECISBP2 MXRA7 DUSP1 MANEAL ZNF672 XRRA1 CADPS2 PCYOX1 FBXL8 ETV1 VIT EID2 RFTN2 CCN2 B4GALT6 SCAMP1 H2AC13 CYP26B1 SNX33 EGR1 RIN2 BAIAP2L2 TNFRSF10D KDM6A TMEM267 SNAI2 TIPARP BMP6 FNDC1 MEDAG HAS2 SLC44A1 SEPTIN6 RUNX3 FBXL3 CCDC107 AKR1C1 NR2C2 FAM111A ALPK2 FEM1C KCNMA1 AGPS PLCL1 ZXDA FOXP2 GREM2 JPH2 ZNF844 CRYBG3 STYK1 TMEM158 APLP2 LRRC32 C1orf74 COL3A1 SPRED2 CYP1B1 HOOK3 MT-ND3 RPS16 ADAMTS10 TOR2A ARMCX2 EPHB1 STC1 OSBP2 VCAN SLC39A10 KCTD7 SAMD9 NOG TBX1 H2BC3 CBLB ST6GALNAC4 TEF FCRLB CDH13 THAP2 ZHX1 PER1 CDKN1A PDCD4 ZNHIT6 ZFYVE28 PIWIL2 ASPN USF3 FOXJ2 FBXO5 SPRY2 GATD1 DYNC2H1 SRM GNG2 PPP1R3E ANKRD12 H2AC16 EBF1 RRM2B PBX1 KLF7 RORA AMOTL2 DUSP3 ASAP2 THBD IRS2 IGFBP3 ALS2CL ARHGEF40 MTA3 CIART NFATC2 HIVEP3 BMF SCRN2 TSC22D3 TENT4B AMOTL1 ZNF180 TTC9C RAB3B PIP5KL1 ZNF775 TMEM50A NTN1 ADIRF MYD88 MAP10 ADGRL4 ZNF773 HLA-C PLCB4 TM2D3 SGTB UBAP1L CTHRC1 IER5 CITED2 KCTD12 PCDH18 TUBB3 SH3D19 SLC1A2 GOLGA8A PTPRJ ELFN2 COL1A2 EXTL1 UHMK1 COL6A1 RAB30 RIPK4 SEMA6C MAPK13 TAF4B GABRE ZNF251 HCN3 CPE PNPLA3 DSTYK ITGB5 AP1AR PRPH2 CXCL2 GLIPR1 ZNF230 HECW1 GALNT15 PGGHG TRIM52 MAST4 SCAMP2 PITPNM3 ZNF175 DNAH10 PCMTD2 KLHL24 USP35 IKZF5 PANK3 PRR12 DUSP28 MMAA RUSC1 TOP2A MXRA5 PTCH1 CAPS EPM2AIP1 ABHD14B SMAD5 TENM2 TRPV2 MICALL2 SLC38A7 KLF4 SMARCAD1 PRPF38B RBMS3 ITIH5 CADPS SERTAD2 HYCC2 ZNF112 RMDN2 CABLES1 SMOC1 RUFY2 LSM10 RAET1E ZNF16 USP37 SLC1A4 FMN2 YPEL5 LRRN4CL DYRK1B MAN2A1 GPR155 NCOA2 ITGBL1 APBB3 FBXL20 AK1 PSG1 L3HYPDH SRSF5 MAP3K4 CHD9 TANC2 MXD1 TOPBP1 ZNF34 OTULIN KLHL9 RCN3 BDNF VAT1L INO80D SPP1 IKZF2 HSPA1B JCHAIN KBTBD7 LY6G5B LYSMD1 TRIM25 DLX1 HTRA1 H2BC7 MYEOV KLF6 ASB1 CRYZ PLXNA2 MARS2 SAMD9L CCNT1 FRAT2 RASSF9 STARD5 GPR68 TIAM1 DNAJB4 CTC1 OTOF NFKBIA PABPC5 NOTCH2NLA PMAIP1 SPATA18 CRIP2 SLC38A5 COL13A1 MNMIP1 RCAN1 BMPR1B KANSL1 FHL2 H1-2 CFAP70 UBL3 ZNF33A KRTAP1-5 TOM1 ARHGEF6 CRISPLD2 TIMP3 VMP1 CREBRF AKR1C3 SMIM14 SLC4A4 PTGER3 SP1 SETDB2 MIA2 ZNF568 ESYT3 PCDHGC5 GSK3B ZFP36L1 TRPS1 NPTX1 JUNB PTAR1 SLC22A4 RNF182 KAZN ARMH4 RNF139 PDE11A AHNAK2 SEMA6D MYOM3 GADD45B UFM1 ACVR2B MDM4 NGFR GMIP H1-3 COL8A1 FRA10AC1 CREB5 FAM76A H2BC17 ECM1 EFR3B P4HA2 ZNF2 DEPP1 TNFRSF1B LIMS1 RAB27B FAM117B MIDN FGF7 HPS6 TNFRSF21 MAP3K7CL HSPB7 CBX4 SLF2 ZNF224 ZNF891 ADD2 IRF2BPL CENATAC NRN1 ZNF503 CSRNP1 DTWD1 SLC1A5 WNT7B MIEF2 ABHD4 ARL4A SORBS2 VAT1 SLC22A15 POFUT4 HTRA2 TMTC3 PTGFR CAPN5 PINK1 FILIP1L PTPRE ZNF566 NABP1 H2BC6 BICRAL MXD4 LRP4 PLAG1 SESTD1 NBPF19 ABCA13 STAG2 CHD2 ZNF547 SLC7A8 FRAS1 IER5L NPAT ZFP36 ANGPT1 GAA ATP1B1 SELPLG ENDOD1 C11orf96 COX7A1 ADAM12 H2BC12 ZNF264 H2AC11 GTPBP3 AGAP3 ACSS3 PER3 ALG10B IL36R DCK ADPRHL1 RUNX1T1 AP1S2 NDRG3 AP3S1 SPIN4 ZNF436 ACTC1 MEAK7 XG ARLN ZNF792 DLX2 TRIB1 CHRAC1 GPCPD1 ADTRP CFAP44 STAT2 PHEX JUN SLC38A2 DUSP6 ANO8 HOXC8 ATP9A SLC35F2 FAT4 LRRC2 HS3ST3B1 SLC9A7 RAET1G FUT4 OSBPL8 H2BC4 TGFBR2 FGFRL1 PLXNA4 ATRX PIP4P2 RAB31 GSTM1 NKTR GMCL1 RNF152 TPK1 CDCP1 H2BC8 PPP1R3G STXBP1 S1PR1 GRB14 ADAM28 SOCS4 TMEM132B DACT3 RHBDL2 SMAD7 GABPA PSG5 SFRP4 PTHLH FOXD1 MAFB ZNF83 MAX INSYN1 GPC4 ZNF667 VEGFA H2BC10 POPDC3 SKI HOXD10 CCZ1B P4HA3 LDB2 PARP10 GLRB ZBTB6 KIFC2 HOXD8 RIN3 SRRM2 CELF1 MAN1A1 LPIN3 LRP11 GFPT2 NOTCH3 YPEL2 C11orf87 WSB1 FNIP1 ITGA11 OPLAH CCND1 GTF2H2 ITGA2 LSAMP ZMIZ1 CCNG2 VMAC PLEKHA1 RTN4RL1 ZNF324 TMEM198 PRMT2IP PAXBP1 IL13RA2 TEK LTB4R HAND2 FAM219B TMEM33 GLIS1 SOX9 TP53INP1 PATL1 DACT1 MTSS1 DPYSL4 SNAI1 KCNK2 ALDH1A3 DBP TAF1D TRPM4 S100A4 CASD1 TBC1D12 LIX1L RRAD METTL27 P2RX5 CD226 HOMER2 CERCAM RGMB KIAA1217 KMT2E KLF2 RHOB H1-0 RBM43 ERVK3-1 CASTOR2 FKBP14 ATP8B4 CNOT6L ZNF225 ZNF776 MICAL2 TGFA FKBP1A NAPEPLD BMP2 THEMIS2 NR1D2 UBXN7 SYNE1 ARF4 GRK4 TSC22D1 CD44 ARRDC3 CD109 SLC7A11 ABCA1 THBS2 ZFP14 ARL8A IRGQ TCEAL8 FGD6 GMFB SUGT1 RNF144B ADM2 THBS4 PNPLA8 EPC1 OSBPL6 RBM5 SNRNP35 PCDH1 KDM7A GPAT3 WIZ TSC22D2 SERINC1 FAM241A TGFBR3 ZNF281 ABCD4 ZNF441 ATXN7L3B HSPA1A GOLM1 INSR ZNF623 GYPE PAPOLG GAREM2 CPD C8orf48 KLF9 SYAP1 PLPP5 SKIL ADRA2A NR4A1 ELMOD2 DMXL2 MPP2 CYP27C1
